Paper: PMC5669907
Gene lists read by software from the paper's tables and supplementary files (Rummagene). Names were converted to human gene symbols, whatever the organism studied; row order is not kept.

Column: oncotarget-08-82506-s002.xls-Feuil1-Supplemental_Table_1_Genes_differentially_expressed_in_SKOV3_cells_2_0_fold_p_0_05_following_Hic-5_knockdown
Caption: genes were upregulated and 1116 were downregulated in SKOV3 cells upon Hic-5 knockdown (see **Supplementary Table 1**)
Genes (1660): AASS, AATF, ABCA5, ABCA7, ABCB6, ABCC3, ABCC6, ABHD14A, ABHD3, ACAA2, ACADM, ACBD6, ACOT1, ACOT11, ACOT13, ACOT2, ACTA2, ACTN3, ACVR2B, ADAMTS3, ADAMTS5, ADAMTS9, ADAMTSL3, ADGRB1, ADGRB3, ADGRE1, ADGRG1, ADGRV1, ADM, ADRA1B, ADRB2, ADTRP, AEN, AFAP1L1, AFAP1L2, AGAP2, AGBL5, AGPAT3, AGPS, AHCY, AHNAK, AHNAK2, AHR, AIF1L, AIFM2, AIG1, AK5, AKR1B1, AKR1C1, AKR1C2, AKR1C3, AKT3, ALCAM, ALDH1A3, ALDH1L2, ALDH2, ALG8, ALKBH2, ALPK2, AMIGO2, AMY1C, ANGPTL2, ANKFY1, ANKLE2, ANKRD10, ANKRD13A, ANKRD33B, ANKRD36B, ANKRD45, ANO3, ANO4, ANO5, ANP32A, ANTXR2, ANXA1, ANXA10, ANXA2, ANXA3, ANXA4, ANXA8L1, AP1S2, AP4M1, AP5S1, APC2, APH1A, APOBEC3C, APOBEC3F, APOC1, APOE, APOL1, APOL4, ARAP3, ARHGAP18, ARHGAP19, ARHGAP22, ARHGAP23, ARHGAP28, ARHGAP29, ARHGAP4, ARHGEF10, ARHGEF40, ARHGEF5, ARID3A, ARID3B, ARID5B, ARL10, ARL4A, ARL4C, ARMC9, ARMCX6, ARMH4, ARRDC4, ARSJ, ASAH1, ASAP2, ASB9, ASGR1, ASIC1, ASMTL, ASNS, ASPH, ASPHD1, ASRGL1, ASXL3, ATF7IP, ATG16L1, ATP10D, ATP1B1, ATP1B2, ATP2C1, ATP5MF, ATP6V1D, AXL, B2M, B3GALNT1, B3GALT4, B9D1, BAHCC1, BAIAP2, BAMBI, BASP1, BATF2, BATF3, BAX, BBS4, BBS9, BCAR3, BCAS3, BCAT1, BCKDHB, BCL3, BCORL1, BDH2, BDNF, BEND7, BEX3, BHLHE40, BIN1, BIRC3, BIRC7, BLOC1S2, BMAL1, BMAL2, BMP2K, BMP7, BNIP3, BOC, BRINP3, BRWD1, BST2, BTBD6, BUD23, BZW2, C11orf87, C12orf57, C12orf75, C19orf18, C19orf33, C1D, C1QBP, C1QTNF6, C1orf167, C1orf21, C1orf54, C2CD4C, C3, C3orf18, C3orf52, C5, C6orf62, CA11, CA14, CABP1, CACNA1G, CACNG7, CADM1, CALB1, CALB2, CALCRL, CALD1, CAMK2N1, CAND2, CAPG, CAPRIN2, CARD10, CARD9, CASP4, CASP5, CAST, CATSPER1, CAV1, CAV2, CAVIN2, CAVIN3, CBLN2, CBR1, CBR3, CBX5, CCBE1, CCDC121, CCDC122, CCDC24, CCDC28B, CCDC50, CCDC74B, CCDC77, CCDC78, CCDC8, CCDC93, CCDC9B, CCL26, CCL28, CCN1, CCN2, CCN5, CCND2, CCNDBP1, CCNG1, CCNG2, CCNJL, CCR1, CCS, CD109, CD160, CD24, CD248, CD36, CD40, CD44, CD46, CD47, CD55, CD59, CD9, CDA, CDC42EP3, CDC50B, CDCP1, CDH10, CDH16, CDH18, CDH2, CDH6, CDIP1, CDK14, CDK5, CDK6, CDKL5, CDKN1A, CDKN1B, CDKN2A, CDO1, CDYL2, CEBPB, CEBPD, CELA3B, CELSR3, CEMIP2, CEP55, CFAP144, CFAP45, CFB, CFH, CFHR3, CFI, CGNL1, CHCHD10, CHCHD2, CHD1L, CHEK2, CHMP4C, CHST15, CITED2, CKMT1A, CLDN1, CLDN23, CLEC4E, CLIC3, CLIP3, CLIP4, CLMP, CLXN, CMPK1, CMTM7, CMTM8, CNFN, CNIH3, CNN1, CNN3, CNRIP1, COASY, COCH, COL12A1, COL16A1, COL18A1, COL3A1, COL4A1, COL4A2, COL4A3, COL4A5, COL5A1, COL5A2, COL6A1, COL7A1, COL8A1, COLGALT2, COMTD1, COX7B2, CP, CPNE7, CPT1C, CRB1, CREB5, CRELD2, CRHR2, CRIM1, CSF2, CSPG4, CSRP1, CT83, CTDSP2, CTHRC1, CTSC, CTSH, CTSV, CUBN, CUL7, CUZD1, CXCL1, CXCL2, CXCL8, CXXC4, CXXC5, CYP2J2, CYP2R1, CYRIA, CYRIB, CYTH3, DACT3, DAW1, DCAF12L1, DCAF4, DCBLD1, DCBLD2, DCDC2, DCP1B, DCPS, DDB2, DDIT4, DDR2, DDX10, DDX41, DEMA1, DENND11, DENND2D, DET1, DHDH, DHRS2, DHRS7B, DIPK1B, DKK1, DKK3, DLC1, DLL3, DLX1, DLX2, DMAC1, DMD, DMKN, DMRT3, DNAAF2, DNAJC1, DNAJC15, DNM1L, DNM3, DOCK10, DOK1, DOK6, DOK7, DPCD, DPYSL3, DPYSL5, DRC8, DSP, DST, DTX3, DUSP1, DUSP10, DUSP16, DUSP23, DUSP4, DUSP5, DUSP6, DYNLT3, DZIP1, E2F6, EBP, EBPL, ECH1, ECHDC2, ECHDC3, ECM1, ECSCR, EDIL3, EDN1, EFCAB14, EFEMP1, EFEMP2, EFNB2, EFR3B, EGFR, EHD2, EIF4B, EIF5A, ELAPOR2, ELK4, ELL2, ELOVL6, ELOVL7, EMB, EMG1, EMILIN2, EMP1, ENC1, ENO3, ENPP1, EPAS1, EPB41L3, EPB41L4A, EPB41L4B, EPDR1, EPHA4, EPHB2, EPHX2, EPOR, EPS8, EPS8L1, EPS8L2, ERAP2, ERBB2, ERC1, ERGIC2, ERICH2, ERRFI1, ESPNL, ETS2, ETV5, EVA1A, EVA1B, EYA4, EZR, F12, F2R, F2RL1, F3, F8A1, FABP5, FADS2, FAIM, FAM110C, FAM110D, FAM111A, FAM117A, FAM120A, FAM13A, FAM149B1, FAM171B, FAM217B, FAM241A, FAM241B, FAM25A, FAM47E, FASTKD4, FAXDC2, FBLN1, FBXO17, FBXO2, FBXO22, FBXO25, FBXO32, FBXO41, FDXR, FERMT1, FERMT2, FGF12, FGF18, FGF2, FGFBP1, FGFBP3, FGGY, FHOD3, FIGN, FILIP1L, FIS1, FKBP10, FKBP1B, FKBP3, FLNB, FLRT2, FMN1, FN1, FNDC5, FOLH1, FOLR1, FOLR3, FOSL1, FOSL2, FOXC1, FOXD1, FOXF2, FOXL2, FOXP1, FPGT, FRA10AC1, FRAS1, FRAT2, FRK, FRRS1, FSTL1, FSTL3, FTCD, FTH1, FTMT, FUOM, FXYD5, FYN, FZD5, FZD6, FZD7, FZD8, G0S2, GABARAPL1, GABRE, GABRQ, GAD1, GADD45A, GADD45B, GALC, GALM, GALNT14, GALNT7, GAMT, GASK1B, GATA2, GATA6, GBP3, GBP5, GCA, GCHFR, GCLM, GCNT1, GCNT3, GCSH, GDA, GDF15, GDF6, GFRA1, GID4, GJA1, GKAP1, GLI1, GLIPR1, GLIPR2, GLRB, GLS, GLT8D2, GLUL, GNAI1, GNB5, GNG11, GNG12, GNG4, GNG8, GNPNAT1, GP1BB, GPC3, GPER1, GPHRB, GPR158, GPR27, GPR84, GPRASP2, GPX1, GRAMD1C, GRB14, GRID1, GRTP1, GSDMD, GSG1, GSPT2, GSTA4, GSTM2, GSTT2, GXYLT2, H1-0, H1-1, H2BC12, H2BC14, H2BC15, H2BC26, H2BC3, H2BC5, H3C3, H4C4, HACD4, HACE1, HADHB, HAPLN1, HAS3, HBQ1, HDHD2, HEBP1, HEBP2, HENMT1, HERC5, HEY1, HEYL, HFE, HGF, HIC2, HIF1A, HIGD2A, HILPDA, HIPK2, HIVEP2, HK2, HKDC1, HLA-A, HLA-B, HLA-C, HLA-DMB, HLA-E, HLA-F, HM13, HMCN2, HMGA1, HMGA2, HMGN5, HNMT, HOMER1, HOOK1, HOXA13, HOXB13, HOXB5, HOXB9, HOXC13, HOXC8, HOXC9, HPCAL4, HPGDS, HPS3, HRC, HRCT1, HS2ST1, HS3ST1, HS3ST3A1, HSBP1L1, HSD11B1L, HSD17B1, HSD17B11, HSPA12A, HSPA1A, HSPB1, HTATIP2, HTR2B, HTR7, HTRA1, HYLS1, IAH1, ICAM2, ICAM5, ID2, ID3, IER3, IFFO1, IFFO2, IFI16, IFI27, IFI30, IFI44, IFIH1, IFIT1, IFITM1, IFNGR1, IFNLR1, IFT27, IFT38, IGF2BP3, IGFBP1, IGFBP3, IGFBP7, IGFN1, IL11, IL11RA, IL15, IL18, IL1RAP, IL20RB, IL27RA, IL32, IL4I1, IL6, IL6ST, IL7R, ILRUN, INF2, INHBA, INPP1, INPP4B, INPP5D, INSYN1, INTS6L, INTU, IPO8, IQCE, IQGAP1, IRF2BP2, IRF5, IRF7, IRS2, IRX5, ISCU, ISG20, ISL1, ISYNA1, ITGA3, ITGA6, ITGB1, ITM2A, ITM2C, ITPKA, ITPR3, ITPRID2, ITPRIPL2, JAG1, JAM3, JAZF1, JPH3, JUN, KAZALD1, KAZN, KBTBD11, KCNA7, KCNC1, KCNH2, KCNJ12, KCNK1, KCNN4, KCNQ2, KCNS3, KCTD1, KCTD20, KCTD4, KHDRBS3, KIF13B, KIRREL2, KIT, KLF2, KLF5, KLF7, KLF9, KLHL12, KLHL14, KLHL29, KREMEN2, KRT18, KRT19, KRT222, KRT7, KRT8, KRT80, KYAT3, KYNU, LAMA1, LAMA3, LAMB1, LAMB2, LAMB3, LAMC2, LAMTOR2, LBX1, LCLAT1, LCMT2, LCN2, LCP1, LDAH, LDHB, LDHD, LFNG, LGALS3, LGR4, LHFPL6, LHX1, LHX9, LIAT1, LIFR, LIMCH1, LIMK1, LIN28B, LIPA, LIPE, LITAF, LMNA, LMO4, LOC389831, LOC728392, LONRF2, LOX, LOXL1, LPCAT3, LRATD2, LRFN3, LRIG1, LRP4, LRRC75B, LRRC8E, LRRFIP1, LRRFIP2, LTBR, LTK, LTN1, LURAP1L, LXN, LY6E, LYPD1, LYPD5, LYPD6, LYPLAL1, LZTS2, MAB21L1, MACROD2, MACROH2A2, MAGED1, MAGED2, MAGED4B, MAGOH, MAL, MAL2, MALL, MAN2A2, MANEA, MAP1B, MAP2K6, MAP3K13, MAP3K2, MAP3K6, MAPDA, MAPK11, MAPKBP1, MARCKS, MARVELD1, MARVELD2, MATN2, MBD2, MBNL2, MBP, MBTD1, MC1R, MCCC1, MCUB, MECOM, MED11, MED15, MEGF6, MEIOB, MEIOC, MEIS1, MEIS2, MEOX2, MERTK, MEST, MET, METRNL, METTL13, METTL8, MEX3A, MFAP3L, MFAP5, MGAT3, MGLL, MICAL2, MID1, MIOS, MIS12, MISP, MITF, MLH1, MLIP, MLKL, MLLT11, MLPH, MMP1, MMP7, MMS22L, MNAT1, MNS1, MOK, MORN4, MOXD1, MPC1, MPI, MPZL3, MRAS, MREG, MRM2, MRPL58, MRPS14, MRPS17, MRPS21, MRPS25, MSR1, MSRB3, MT1A, MT1B, MT1E, MT1G, MT1H, MT1HL1, MT1X, MT2A, MTCL1, MTF2, MTLN, MUC15, MUC20, MVP, MXD4, MYBL1, MYH9, MYL9, MYLK, MYO10, MYO1D, MYO5B, N4BP2L2, NAAA, NABP1, NAGK, NAPRT, NBEA, NCAPD2, NCEH1, NCOA7, NDN, NDRG1, NDUFA5, NDUFAF1, NDUFB8, NDUFS2, NDUFV3, NECTIN3, NEFH, NES, NETO2, NEURL1, NF2, NFATC1, NFE2, NFIA, NFIB, NFIL3, NFKBIZ, NGRN, NHLRC3, NHSL3, NIBAN1, NIBAN2, NICN1, NIPAL3, NIPSNAP3A, NLRX1, NMB, NME3, NME4, NMI, NMU, NNMT, NOVA1, NPAS1, NPM3, NR2C2AP, NR2F1, NR2F2, NR2F6, NR3C1, NRG1, NRP1, NRP2, NRXN1, NT5DC2, NT5E, NTF4, NTN4, NUAK1, NUPR1, NXN, NXPE3, OAS3, OCA2, OCIAD1, OCIAD2, ODAD3, OGDHL, OGFRL1, OPHN1, OPLAH, OPTN, OSBPL10, OSR2, OSTF1, OTULINL, OXTR, P2RY2, P2RY6, P3H2, P4HTM, PALLD, PALM2AKAP2, PALM3, PALMD, PAPLN, PAQR3, PAQR5, PARD3, PARP12, PARP9, PARVA, PAWR, PAX8, PAX9, PBX1, PBX3, PCCA, PCDH10, PCDH19, PCDH9, PCDHB15, PCDHB5, PCDHB8, PCDHGA3, PCGF5, PCK2, PCOLCE, PCSK5, PCYT1B, PDCD4, PDE10A, PDE1C, PDE4A, PDE4D, PDGFC, PDGFRL, PDIA6, PDK1, PDLIM1, PDLIM3, PDXDC1, PDXK, PDZK1IP1, PELI3, PEMT, PER1, PERP, PEX6, PF4V1, PFKM, PFKP, PGAP3, PGAP4, PGGHG, PHB2, PHF23, PHGDH, PHLDA1, PHLDA2, PHLDA3, PHLDB2, PHLDB3, PHPT1, PHYHD1, PIH1D1, PIK3C2B, PIK3R3, PINK1, PITPNC1, PKIA, PKMYT1, PKP3, PLA2G2F, PLAAT1, PLAAT3, PLAG1, PLAT, PLAU, PLCB4, PLCE1, PLCXD1, PLEK2, PLEKHA4, PLEKHA5, PLEKHA7, PLEKHG2, PLEKHG4, PLEKHH3, PLEKHO1, PLIN2, PLK2, PLOD2, PLPP2, PLPP3, PLPP7, PLPPR3, PLPPR4, PLSCR1, PLSCR4, PLTP, PMAIP1, PMEPA1, PMP22, PMPCB, PNMA8A, POC1B, PODNL1, PODXL, POGZ, POLI, POLR2H, POM121, PON2, POSTN, POU4F1, POU5F1, PPA2, PPFIBP2, PPIB, PPIL3, PPM1D, PPP1R14A, PPP1R9A, PPT2, PRAG1, PRCP, PRDM6, PREX1, PRICKLE1, PRKCA, PRKCH, PRKX, PROCA1, PROSER2, PRPH2, PRPSAP2, PRR16, PRR5L, PRRT2, PRRX2, PRSS16, PRSS23, PRSS3, PRSS35, PSG8, PSG9, PSMB8, PSMG3, PSPH, PTCD1, PTCH1, PTGR3, PTH2, PTN, PTPN21, PTPN3, PTPRB, PTPRE, PTPRF, PTPRJ, PTPRK, PTPRM, PTPRS, PUS3, PXDC1, PXDN, PXK, PXN, PYCR1, PYGB, QKI, QNG1, QPCT, QSOX1, RAB12, RAB34, RAB39B, RAB3B, RAB3IP, RADIL, RANBP17, RAPH1, RARRES2, RASGEF1A, RASGRP2, RASIP1, RASL10A, RASSF2, RAVER2, RB1, RBM47, RBMS1, RBMS3, RBP7, RBPMS, RBPMS2, RDH10, REEP2, REEP6, RELL1, RERGL, RESF1, RFK, RFTN1, RFX5, RGL3, RGS14, RGS16, RGS17, RGS2, RHBDD2, RHEX, RIBC2, RILP, RIMBP3, RIN1, RIN2, RIOX1, RIPK2, RIPK4, RMDN2, RMI2, RMP64, RND3, RNF115, RNF182, RNF217, RNFT2, ROBO1, ROR1, RPAIN, RPL22L1, RPL3, RPL5, RPP25, RPS15A, RPS19, RPS19BP1, RPS27L, RPS9, RRAD, RSU1, RTKN, RTN2, RTN3, RUBCN, RUNX1, RUNX2, S100A10, S100A11, S100A16, S100A2, S100A3, S100A4, S100A6, S1PR1, S1PR5, SAA1, SAA2, SALL2, SALL4, SAMD11, SAMD5, SAMD9, SAMD9L, SARM1, SAT1, SAT2, SC5D, SCD, SCHIP1, SCN4B, SDF2L1, SEL1L3, SELENOM, SEMA3C, SEMA3D, SEMA6A, SERHL2, SERPINB1, SERPINE2, SERPINF1, SERPING1, SERPINI1, SERTAD1, SERTAD4, SESN2, SESN3, SETD6, SF3B6, SGCA, SGCE, SGK1, SH3BGR, SH3BGRL, SH3GL3, SH3KBP1, SH3PXD2A, SHC1, SHC4, SHCBP1, SHOC2, SHROOM3, SIDT2, SIL1, SIM2, SIPA1L2, SIRT7, SIX1, SIX4, SKAP1, SKIDA1, SLC10A4, SLC16A2, SLC16A3, SLC18B1, SLC22A15, SLC22A23, SLC22A4, SLC25A21, SLC25A33, SLC2A14, SLC2A3, SLC35F3, SLC36A4, SLC37A1, SLC37A3, SLC38A4, SLC39A4, SLC40A1, SLC44A1, SLC44A3, SLC48A1, SLC49A4, SLC7A11, SLC7A5, SLC9A9, SLCO1B3, SLCO2B1, SLCO4A1, SLFN11, SLIT3, SLPI, SMAD9, SMAGP, SMARCC1, SMARCD3, SMC4, SMCO2, SMOC2, SNAI2, SNAPC1, SNRPN, SNTB1, SNURF, SNX19, SNX7, SOCS2, SOD2, SORT1, SOSTDC1, SOX17, SP140L, SPAG1, SPAG7, SPANXA1, SPANXB1, SPANXD, SPARC, SPATA6, SPATS2L, SPDL1, SPINT2, SPOCK1, SPP1, SPRY1, SPRY2, SPTSSA, SQOR, SRD5A3, SREBF1, SRGN, SRPX, SRSF6, SS18L2, SSBP4, SSPN, ST3GAL4, STAC, STAC2, STARD13, STARD3, STAT1, STAU2, STEAP3, STMN3, STON1, SUCO, SUGP2, SULF2, SUMO3, SUOX, SYCE3, SYCP2, SYNGR2, SYNJ2, SYT15, SYT17, SYTL1, SYTL2, SYTL3, TACC1, TACSTD2, TAGLN2, TAP1, TAX1BP3, TBC1D2, TBC1D8, TBX1, TBX2, TCAIM, TCAP, TCEAL3, TCEAL5, TCEAL6, TCEAL8, TCF4, TCIM, TDO2, TDRD7, TENT5A, TESK1, TEX15, TFB1M, TFPI, TFPI2, TGFB2, TGFB3, TGFBI, TGFBR2, TGM1, TGM2, TGOLN2, THBD, THBS1, THBS3, THEM4, THEMIS2, THG1L, THNSL2, THSD7A, THY1, TIAM2, TIGAR, TIMP1, TLCD1, TLCD2, TLCD4, TLE1, TLE2, TLE4, TLE6, TM4SF1, TM7SF2, TM9SF3, TMED4, TMEM101, TMEM102, TMEM117, TMEM121, TMEM135, TMEM145, TMEM184A, TMEM200B, TMEM218, TMEM220, TMEM245, TMEM25, TMEM45A, TMEM47, TMEM87B, TMSB10, TMSB15A, TMSB15B, TMSB4X, TMTC1, TMX4, TNC, TNFAIP1, TNFAIP2, TNFRSF11A, TNFRSF12A, TNFRSF19, TNFRSF21, TNFRSF25, TNNC1, TNNT1, TNRC6B, TNS3, TOMM40L, TOMM7, TOR3A, TOR4A, TPCN1, TPD52L1, TPK1, TPM1, TRAM1, TRAPPC9, TREX1, TRIAP1, TRIM2, TRIM24, TRIM36, TRIM56, TRIM58, TRIM59, TRIM6, TRMT11, TRNP1, TRPM2, TRPM4, TRPS1, TRPV2, TSHZ3, TSPAN1, TSPAN14, TSPAN2, TSPAN5, TSPYL2, TSPYL5, TSTD1, TTC39A, TTC39C, TTLL1, TUBA3C, TUBA4A, TUFT1, TWIST1, TXNIP, TXNRD1, TYRP1, TYW3, UACA, UBE2G1, UBXN7, UCHL1, UGT1A6, UGT2B10, UGT2B28, UGT2B7, UHMK1, ULK4, UNC13A, UNC5B, UPP1, UQCRH, UROS, USF1, USP31, USP42, USP51, VAMP3, VANGL1, VAV1, VCAN, VEGFC, VGLL4, VMO1, VWA8, WBP1, WDR6, WDR81, WIF1, WIPF1, WLS, WNT7A, WWC1, XPNPEP3, XYLT2, YBEY, YIF1B, ZBED2, ZBTB20, ZBTB39, ZC3H12A, ZC3H15, ZC3HAV1L, ZCCHC2, ZCCHC3, ZDHHC4, ZFAND2B, ZFHX3, ZFP62, ZFP64, ZFR2, ZMYND8, ZNF135, ZNF177, ZNF185, ZNF215, ZNF217, ZNF22, ZNF226, ZNF300, ZNF365, ZNF385D, ZNF425, ZNF432, ZNF462, ZNF503, ZNF516, ZNF528, ZNF568, ZNF577, ZNF582, ZNF610, ZNF704, ZNF829, ZNF880, ZNF93, ZSCAN16, ZSCAN31, ZZEF1

Column: oncotarget-08-82506-s003.xls-Feuil1-Supplemental_Table_2_Genes_differentially_expressed_in_A2780s_cells_1_5_fold_p_0_05_following_Hic-5_overexpression
Caption: and 47 were downregulated in the A2780s pCMV-Hic-5 clone compared to the Ctrl; (see **Supplementary Table 2**)
Genes (213): AARS1, ABHD8, AEN, AK7, AKR1A1, ALG12, AMH, ANXA1, AOC3, ARC, ARL17A, ARL4D, ARMC12, ARMC5, ASF1A, ATF3, ATF4, ATF5, ATF7IP2, BIK, BRF2, BTG1, C20orf96, C8orf58, CAPS2, CARF, CBX4, CCN1, CCNB1IP1, CDH15, CDKN1A, CDKN2AIP, CEBPE, CHAC1, CITED4, CLCF1, CLEC3B, CMTM7, COQ8B, CR2, CRCP, CREBRF, CSH1, CSTA, CTAGE1, CTAGE15, CXADR, CXCL1, DCLRE1C, DCN, DDIT3, DDIT4, DDR2, DEDD2, DERL2, DERL3, DKKL1, DNAJB9, DNAJC3, DYRK4, EPHB3, EPS8L1, ETV5, EXOC3, FBXO25, FGD3, FGF21, FICD, FNIP1, FOSL1, FTL, FUT1, FZD6, GALNT6, GCLM, GDF15, GDPD1, GEM, GPT2, GRK5, H2AC6, H2BC3, H2BC5, H3C10, HAPLN1, HBEGF, HERPUD1, HMOX1, HNMT, HOXA13, HOXD1, HSPA1L, HSPA6, HTATIP2, HTRA3, IFIT1, IFRD1, IKZF5, IL17RD, IL21R, IRAK4, ISOC2, ITM2A, JTB, JUN, KDM4A, LAMP3, LDLRAD3, LINGO2, LIPT1, LRCH1, LRRN3, MAFG, MANF, MAP3K15, MBD3L2, MDM2, MED9, MIA2, MICAL2, MIS12, MITF, MMP10, MMP3, MON1B, MT-ND3, N4BP2L2, NCOA7, NCS1, NEURL2, NIBAN1, NLRP12, NUPR1, PABPC1L, PARD6A, PC, PCDH17, PCK2, PER1, PHGDH, PHLDA3, PIERCE2, PILRA, PJVK, PLA2G3, PLA2G4A, PLGLB1, PNPLA8, POTED, POTEE, POTEG, PRDM12, PRICKLE2, PRKCA, PRPH2, PTPRE, RAB24, RBAK, RBIS, RNF41, RRAGB, SCAND3, SCFD2, SDF2L1, SEC24D, SIAH2, SLC1A4, SLC43A1, SLC7A11, SNAI1, SOSTDC1, SPATA33, SPMIP4, SPP1, STARD5, STOX2, SYCP2L, SYNE1, SYT17, SYVN1, TAF6L, TGFB1I1, TGFB3, TMED9, TMEM41B, TMEM63B, TMEM79, TMIE, TNFSF9, TRA2B, TRIB3, TRIM11, TRIM5, TRIM52, TTC39B, U2AF1L4, UBC, UCN, UNKL, USB1, USP43, VEGFA, VLDLR, WFDC10B, XBP1, ZFAND2A, ZMAT1, ZNF235, ZNF3, ZNF547, ZNF689, ZNF77, ZNF853
